Source: Rummagene, which extracts columns of genes from supplementary tables. Genes are given as human symbols even where the study used another organism, and not in the table's order.

Genes (13): GRIK2, TDO2, FOS, PEG3, EGR1, HSPA1B, DNAJB1, DNAH14, DUSP1, FAM151B, FRMD7, MS4A4E, PKIB
Column: mBio.01942-19-st003.docx-0-ENSEMBL_GENE

Genes (357): FERMT3, SCYL1, TRABD, PBX4, SNAI3, GTPBP6, DGCR2, ESS2, TRIM28, CYBA, PLXNB2, DLG2, FBXW5, TIMP1, ABCD1, SLC15A3, ZNF777, ZGPAT, DCXR, SQSTM1, C12orf57, CCL19, NLRX1, NDUFA3, CLPP, ALDOA, CCDC134, COPE, H1-10, HMOX1, PLCB3, PTK2B, APOE, PDLIM2, NCAPH2, AKAP1, ABCA7, SLC22A23, SNX15, SLC25A1, IMPDH1, KLF16, DEAF1, TNIP1, WDR18, AGPAT2, FOXP4, FSTL3, SCAF1, DPP3, UBALD1, ASPHD1, TNFRSF18, TPRA1, FCAMR, CSPG4, RPL8, SLC43A2, ACKR3, PLXNA1, ARHGAP45, CPSF1, ARHGAP27, ACTN1, RARA, SLC25A22, ZDHHC12, TICAM1, CRIP1, GAA, NDUFA13, SNAI1, FHOD1, FKBP8, ZMAT5, ZBTB17, LTBR, NACC1, WHRN, ELOF1, DCAF15, APEX2, BEGAIN, GNB2, SBF1, SEZ6L2, EMP2, ISG20, RTN4RL2, MAPK7, ZNF598, CORO1A, CD82, EPS8L2, ABTB1, H2BC12, ADCY9, GPR137, CKB, TKT, GNA11, SLC75A1, PLAT, LAD1, PMM1, MAFK, BRAT1, TMEM259, ISG15, MRC2, GET4, TMC8, LAMB3, DPYSL3, PKN1, TMUB1, NKG7, CCDC22, DUS3L, TNK2, SYNJ2, SPHK1, TOR2A, MED25, NTN1, HCFC1R1, SH3TC1, BIN1, B3GNT7, RPLP2, SLC52A2, NOC2L, ATP13A2, ZAP70, SYNGR2, SLC7A5, NCLN, FAM3A, ZNF687, GUK1, PEMT, RPUSD2, CSNK1G2, ALOX15B, LGALS1, C2CD2L, NCOR2, FAAP100, FAM174C, PGLS, DYRK1B, IFITM1, RGL4, MYL9, SLC17A9, FSTL1, IRF7, STAT5A, HRAS, CCDC88B, ZFYVE19, IGSF8, MT2A, NDUFS7, WAS, RBM42, ADRM1, NFIX, TEPSIN, ANK1, PLSCR3, GFPT2, CTDSP1, TMEM222, INSR, TRMT1, IL27, POLR2E, NUDT18, TRAF7, DPP7, MYBBP1A, BCL9L, KDM4B, SLC16A3, NDUFA11, ALYREF, MIIP, SIGIRR, FASN, SDF2L1, LPCAT4, ARSA, CDK2AP2, PWP2, NINJ1, SPOUT1, IL17RC, MYO1G, ARAP1, FPGS, FADS3, ATG2A, CHMP1A, TSC22D4, MAP2K2, SERINC2, ARHGEF10L, NDOR1, ISY1-RAB43, POLRMT, FAM89B, PCBP3, ACVRL1, CSNK1E, TSPAN4, GSK3A, GRN, PROC, OSBPL5, LONP1, RABGGTA, ABCB8, ZC3H3, HGH1, PLD3, CCR7, BCAR1, MMP9, TMEM115, C1QC, PIAS4, NOSIP, LMNA, LTBP3, SLC10A3, RBPMS2, LZTS2, ZP3, ZNF784, TJAP1, TBL3, AP5Z1, MVD, RPL36, PTP4A3, IGFBP6, HDAC10, TSPO, SEMA4B, TMCC2, DNAAF1, HDAC5, PPDPF, MPND, MAP1S, APOBR, DAPK3, CEP97, LDHD, BLVRB, FASTK, IFFO1, MIGA2, RFXANK, CD14, ARID5A, G6PD, FSCN1, AURKAIP1, GRK6, FCSK, PIEZO1, TSSC4, CD70, CTSD, SDF4, C1QA, SIRT7, CSK, TMEM134, PLEC, RPLP1, WFDC2, ZNF574, RPS6KA4, PRLR, PPP1R14B, ZNF335, CARD19, CIC, TREX1, FAM50A, SLC49A3, TMEM250, XAB2, HYAL2, NAGS, RNH1, GADD45G, SARDH, IFITM2, NDUFS8, ANKS3, GEMIN4, LIMK1, TMEM120A, EPN1, C11orf68, HPS6, TUBG2, EGLN2, NOTCH3, SDS, ZNF446, ADORA2A, BMP1, SLC2A6, DOK2, LSS, PRMT2IP, COL5A3, SNAPC2, SSNA1, KATNB1, FLNA, TRPV2, STK10, BRD1, RAB4B, CENPB, PGAP6, IL23A, ZNF710, NOL3, LRCH4, ADAM8, GMPPB, HAGH, SF3A1, HOMER3, PPP1R12C, SH3GL1, BOP1, CTSW, POLR2J, MICAL3, C1QB, KCNMB1, TNFRSF8, SF3B5, LIF, UBTD1, NCF1, CCAR2, LMF2, EMILIN1
Column: mBio.01942-19-st004.docx-0-ENSEMBL_GENE

Paper: PMC6712400
